Paper: PMC12578932
Source: Rummagene, which extracts columns of genes from supplementary tables. Genes are given as human symbols even where the study used another organism, and not in the table's order.

Column: 41598_2025_Article_22035.nxml-Table_1-Gene
Genes (7): IL6 SPP1 GAPDH SNCA RUNX2 BGLAP AKR1B1
